Gene lists read by software from the paper's tables and supplementary files (Rummagene). Names were converted to human gene symbols, whatever the organism studied; row order is not kept.

Genes (17): TUBA1B CD79A IFT57 H2AZ1 CD69 MS4A1 GADD45B CCR7 RGS16 HES1 MYC ID3 BANK1 BIRC3 HERPUD1 BHLHE41 IRF8
Column: fimmu-13-989968.nxml--BRG1
Caption: 2A, B . The detailed information of the 23 BRGPs signature was shown in **Table 2**  B cell-related gene pairs used for construction of prognostic risk modelRGS16MZB1VPREB3HERPUD1SPAG4GADD45BTNFRSF17SSR4PRDX4LTBIRF8SEC11CNUCB2MYCPIM2ITM2C

Genes (16): HERPUD1 TNFRSF17 MYC MZB1 LTB VPREB3 ITM2C NUCB2 GADD45B IRF8 SSR4 PIM2 PRDX4 SPAG4 RGS16 SEC11C
Column: fimmu-13-989968.nxml--BRG2

Genes (53): RGS16 XBP1 SDF2L1 FKBP2 LY86 PRDX4 MYC HERPUD1 HLA-DRA CCR7 SEC11C ID3 SSR4 IFT57 ITM2C CD74 JSRP1 CD69 BHLHE41 NUCB2 PHACTR1 HES1 GADD45B TUBA1B CD27 TCF4 MZB1 CD83 FCRL5 SLAMF7 FKBP11 BIRC3 PIM2 H2AZ1 DERL3 MEF2C MS4A1 TUBB4B TNFRSF17 BANK1 SPIB IGLL5 CD79A SPAG4 IRF8 VPREB3 IFI30 JCHAIN CD24 PMAIP1 CIBAR2 HSP90B1 LTB
Column: DataSheet_3.xlsx-Cell_cluster_specific_gene-Gene
Caption: Click here for additional data file

Genes (31): CD79A TUBB4B IFI30 TUBA1B BIRC3 PHACTR1 LY86 SPIB VPREB3 MYC ID3 BANK1 MS4A1 PMAIP1 H2AZ1 CD24 RGS16 HES1 HLA-DRA TCF4 CCR7 CD69 CD83 LTB CD74 MEF2C IRF8 BHLHE41 HERPUD1 IFT57 GADD45B
Column: DataSheet_1.docx-0-Gene
Caption: specific marker genes were utilized to be served as B cell-related genes (BRGs) ( **Supplementary Table 1**)  Click here for additional data file

Genes (23): NUCB2 DERL3 CIBAR2 CD79A JSRP1 MZB1 CD27 SEC11C ITM2C FKBP2 FKBP11 SDF2L1 JCHAIN PRDX4 SSR4 TNFRSF17 XBP1 FCRL5 HSP90B1 HERPUD1 SPAG4 PIM2 SLAMF7
Column: DataSheet_1.docx-0-Gene_1
Caption: specific marker genes were utilized to be served as B cell-related genes (BRGs) ( **Supplementary Table 1**)  Click here for additional data file

Paper: PMC9647047
